Paper: PMC11876718
Source: Rummagene, which extracts columns of genes from supplementary tables. Genes are given as human symbols even where the study used another organism, and not in the table's order.

Column: PCA-36-438.nxml-TABLE_1-Corsican_hops
Genes (18): PLAC8, POLR3G, MIEN1, POLR3H, POLR3F, C9, C5, ID1, C6, C4A, C12orf57, NUCLEOLIN, POLR3E, CNOT11, BBS9, CD82, CKLF, TBL1XR1
